Paper: PMC9811725
Gene lists read by software from the paper's tables and supplementary files (Rummagene). Names were converted to human gene symbols, whatever the organism studied; row order is not kept.

Column: 12876_2022_2609_MOESM2_ESM.docx-0-Name
Caption: incubated for 5 min at room temperature. Insoluble material was removed by centrifugation at 1**2**  Additional file 2: Supplemental Table 2. Sequences of qPCR primers
Genes (5): GAPDH, MKI67, PLAG1, PLAGL1, PLAGL2
